Paper: PMC10774397
Source: Rummagene, which extracts columns of genes from supplementary tables. Genes are given as human symbols even where the study used another organism, and not in the table's order.

Column: 41467_2023_44648_MOESM8_ESM.xlsx-Fig2a-Unnamed_120; 41467_2023_44648_MOESM8_ESM.xlsx-Suppl_fig2a-Cytokine; 41467_2023_44648_MOESM8_ESM.xlsx-Suppl_fig5c-Unnamed_9; 41467_2023_44648_MOESM8_ESM.xlsx-Suppl_fig5d-Unnamed_8
Caption: Source Data
Genes (32): CCL11 CCL19 CCL2 CCL20 CCL22 CCL3 CCL4 CCL5 CX3CL1 CXCL1 CXCL10 CXCL2 CXCL9 EGF IFNB1 IFNG IL10 IL13 IL15 IL17A IL18 IL1RN IL2 IL3 IL4 IL5 IL6 IL7 TGFA TNF TNFSF10 VEGFA

Column: 41467_2023_44648_MOESM8_ESM.xlsx-Fig2b-Cytokine
Caption: Source Data
Genes (11): CCL2 CCL3 CXCL10 CXCL9 IFNG IL10 IL18 IL1RN IL3 IL6 TNF

Column: 41467_2023_44648_MOESM8_ESM.xlsx-Fig6c-Unnamed_5
Caption: Source Data
Genes (10): ARHGAP35 CDK17 KLRF1 NASP NUB1 PEX14 PGM1 PIK3R4 TLE4 ZZEF1

Column: 41467_2023_44648_MOESM8_ESM.xlsx-Fig6c-Unnamed_10
Caption: Source Data
Genes (9): CCSER1 CYTIP ETS1 PPP3R1 RSPRY1 TAF4 TBC1D5 UBE3C ZNF608

Column: 41467_2023_44648_MOESM8_ESM.xlsx-Fig6c-Unnamed_15
Caption: Source Data
Genes (10): ATAD5 CIAO3 ETS1 G3BP2 KLRF1 NELL2 RBBP8 TAF4 TBC1D5 ZNF608

Column: 41467_2023_44648_MOESM8_ESM.xlsx-Fig6c-Unnamed_20
Caption: Source Data
Genes (6): CCSER1 ETS1 NAV2 PHF14 TBC1D5 ZNF608

Column: 41467_2023_44648_MOESM8_ESM.xlsx-Fig6c-Unnamed_25
Caption: Source Data
Genes (8): C12orf42 EHF ETS1 MSH4 NAV2 PHF14 TBC1D5 ZMYND11

Column: 41467_2023_44648_MOESM8_ESM.xlsx-Suppl_fig8b-Unnamed_1
Caption: Source Data
Genes (34): AOAH CCNB1 CCR7 CD160 CD4 CD8A CD8B CDK1 FCGR3A FCRL6 FGFBP2 GBP5 GINS2 GLG1 GNLY GZMB GZMK IL7R ITGA4 ITGB1 KLRB1 KLRD1 KLRF1 KLRG1 LAG3 MCM2 MCM7 MKI67 PCNA PDCD1 PECAM1 TCF7 TIGIT TYMS
